Gene lists read by software from the paper's tables and supplementary files (Rummagene). Names were converted to human gene symbols, whatever the organism studied; row order is not kept.

Genes (10): SOX2, MMP9, RUNX2, NANOG, MMP13, MMP2, GAPDH, MMP1, POU5F1, BGLAP
Column: 13287_2019_Article_1324.nxml--Gene_Symbol

Paper: PMC6686392
